Source: Rummagene, which extracts columns of genes from supplementary tables. Genes are given as human symbols even where the study used another organism, and not in the table's order.

Genes (88): ACHE ADH1C ADRA1A ADRA1B ADRA1D ADRA2A ADRA2B ADRA2C ADRB1 ADRB2 AHSA1 AKR1B1 AKT1 AR BAX BCL2 CALM1 CASP3 CASP8 CASP9 CDK1 CDK2 CDKN1A CHEK1 CHRM1 CHRM2 CHRM3 CHRM4 CHRM5 CTRB1 CYP1A1 CYP1A2 CYP1B1 CYP3A4 DPP4 DRD1 DRD3 DRD5 ESR1 ESR2 F2R F7 GABRA1 HIF1A HMOX1 HSP90AA1 HTR3A ICAM1 JUN KCNH2 KDR LTA4H MAOA MAOB MMP1 MMP2 MMP9 NCOA1 NCOA2 NOS2 NR1I2 NR3C1 NR3C2 OPRD1 OPRM1 PDE10A PGR PLAU PON1 PPARG PRKCA PRSS1 PTGS1 PTGS2 RELA RXRA RXRB SCN5A SELE SLC6A2 SLC6A3 SLC6A4 SOD1 STAT1 TNFSF15 TP63 VCAM1 VEGFA
Column: DataSheet_1.docx-0-name
Caption: in Figure 1C . The annotations for active ingredients and targets was shown in **Table S1**  Click here for additional data file

Genes (110): ABCC2 ABCG2 ACACA ACP3 AHR AKR1C3 ALOX5 BCL2L1 BIRC5 CA2 CACNA1S CAT CAV1 CCL2 CCNA2 CCNB1 CCND1 CD40LG CHEK2 CHRNA2 CHUK CLDN4 COL1A1 COL3A1 CRP CTSD CXCL10 CXCL11 CXCL2 CYP2B6 DCAF5 DIO1 DUOX2 E2F1 E2F2 EGF EGFR EIF6 ELK1 ERBB2 ERBB3 F3 FASN FOS GJA1 GRIA2 GSK3B GSTM1 GSTM2 GSTP1 HAS2 HK2 HSF1 HSPA5 HSPB1 IFNGR1 IGF2 IGFBP3 IKBKB IL10RB IL1A IL1B IL2 IL4 IL6 INSRR IRF1 MAP2 MAPK1 MAPK14 MAPK8 MGAM MMP3 MPO MTOR MYC NCF1 NFE2L2 NFKBIA NOS3 NPEPPS NQO1 NR1I3 ODC1 PARP1 PCOLCE PKIA PLA2G4A PLAT POR PPARA PPARD PPP3CA PRKCB PSMD3 PTGER3 RAF1 RASA1 RASSF1 RB1 RUNX1T1 RUNX2 SERPINE1 SLC2A4 SLPI SPP1 SULT1E1 THBD TOP1 TOP2A
Column: DataSheet_1.docx-0-name_1
Caption: in Figure 1C . The annotations for active ingredients and targets was shown in **Table S1**  Click here for additional data file

Paper: PMC9021729
